Paper: PMC9022887
Source: Rummagene, which extracts columns of genes from supplementary tables. Genes are given as human symbols even where the study used another organism, and not in the table's order.

Column: pcbi.1009497.s001.docx-5-Gene
Caption: within and between known immune and disease-related functional modules in STRING (Fig A in **S1 Text**)  Supplementary material.Method notes for embedding and grid searching. Fig A: Network sparsity within and between known functional modules in protein-protein interaction (PPI) networks. Fig B: The predicted Association Scores (Y-axis) of 8,521,944 edges correlate with their known STRING confidence scores. Fig C: The distribution of Association Scores. Fig D: Predicted Association Scores correlate with known confidence scores in STRING. Fig E: The histogram of the number of genes associated with each of the 171 diseases. Fig F: The NAAS distribution within each bin defined by the number of genes associated with a disease. Fig G: The Number of genes associated with diseases is plotted against the P-value estimating the correlation between the predicted NAAS and the literature sampling frequency of cytokines. Fig H: The NAAS between aneurysm and each of the 79 cytokines are plot against the literature sampling frequency in aneurysm. Fig I: Graph plots showing interactions between pathogenesis genes and inflammatory responses. Fig J: Hierarchical structure showing information flow from pathogenesis genes to inflammatory responses. Table A: Statistics of selected sets from STRING and three classes of functional modules. Table B: Gene signatures identified for the six groups of cytokines. Table C: The predicted cytokine profiles correlate with the known literature sampling frequency in ImmuneXpresso for the 171 well-studied diseases. Table D: The 171 diseases classified into three clusters based on their cytokine profiles. Table E: Disease-associated genes in the well-connected modules formed by pathogenesis genes, receptors, and essential cytokines identified by spectrum partition in the context of five immune disorders. Table F: Frequency (#) in the five diseases.(DOCX)  Click here for additional data file
Genes (37): IL19, IL1A, IL1B, IL1RN, IL2, IL20, IL21, IL22, IL23A, IL23R, IL24, IL26, IL27, IL2RA, IL3, IL31, IL33, IL4, IL4R, IL5, IL7, IL9, IRAK1, LIF, NFKBIA, NLRP3, STAT3, STAT4, TLR2, TLR4, TLR5, TLR9, TNF, TNFRSF1A, TNFRSF9, TNFSF4, TYK2

Column: pcbi.1009497.s001.docx-5-Gene_1
Genes (37): CD70, CTLA4, FASLG, FOXP3, IFNA1, IFNA2, IFNA6, IFNG, IFNGR2, IFNL1, IFNL2, IFNL3, IL10, IL10RA, IL10RB, IL11, IL12A, IL12B, IL13, IL15, IL17A, IL18, STAT5B, STAT6, TBX21, TIRAP, TLR1, TNFRSF17, TNFRSF6B, TNFSF11, TNFSF13B, TNFSF14, TNFSF15, TNFSF9, TNIP1, TRAF1, TSLP

Column: pcbi.1009497.s001.docx-5-Gene_2
Genes (37): CLEC7A, CR2, CSF2RA, GH1, IFI44, IFNGR1, IFNLR1, IKZF3, IL18R1, IL18RAP, IL1R1, IL21R, IL6R, INPP5D, JAK1, MAP4K3, MYD88, OSMR, PRL, PTPN2, REL, S100A8, SELE, SH2B3, SIGIRR, SPATA2, STAT1, STAT2, STAT5A, TNFRSF10B, TNFRSF11A, TNFRSF13B, TNFRSF13C, TNFRSF25, TNFRSF4, USP14, ZC3H12A

Column: pcbi.1009497.s001.docx-5-Gene_3
Genes (37): BCL6, BIRC2, BIRC3, CFLAR, DDAH1, EGLN3, GHR, HLX, IFIT1, IFNAR2, IFNB1, IFNK, IL12RB1, IL12RB2, IL15RA, IL27RA, IL2RB, IL2RG, IL33R, IL5RA, IL9R, IRAK3, IRAK4, IRF1, IRF2, IRF5, IRF7, IRF9, JAK2, LTBR, MALT1, MAP3K1, MAP3K5, NFKB2, PDCD5, PSMD7, PSMG1
